Paper: PMC3317442
Source: Rummagene, which extracts columns of genes from supplementary tables. Genes are given as human symbols even where the study used another organism, and not in the table's order.

Column: 1756-0500-5-140.nxml--Gene; 1756-0500-5-140.pdf-1-Gene
Caption: the third dose of vaccine. SNPs yielding p-value < 0.03 are summarized in Table **1**  Associations between SNPs in TLRs and gB-Specific Antibody Responses After 3 doses of CMV vaccineTLR7IKBKETLR3IRAK4TLR9
Genes (5): TLR7, TLR3, IRAK4, TLR9, IKBKE
